Paper: PMC7265345 (part 6 of 9)
Source: Rummagene, which extracts columns of genes from supplementary tables. Genes are given as human symbols even where the study used another organism, and not in the table's order.

Column: 41598_2020_65638_MOESM4_ESM.xlsx-1_U251_modules-Cluster5
Caption: Supplementary Table S4
Genes (1047): AASS, ABCB7, ABCC2, ABCD3, ABHD10, ABRACL, ACADL, ACADM, ACAP2, ACBD5, ACRV1, ACSL3, ACSL4, ACTR2, ADAMTS20, ADD2, ADGRG2, ADI1, ADTRP, AEBP2, AFF4, AFG1L, AFTPH, AGGF1, AGO2, AGPS, AHCYL1, AKAP11, AKAP5, AKAP9, ALG11, ALG2, ALS2, AMMECR1, ANAPC1, ANAPC4, ANKIB1, ANKRD1, ANKRD17, ANKRD2, ANKRD22, ANKRD28, ANKRD46, ANKRD50, ANO3, ANOS1, ANTXR2, AOC2, AOC3, AP1G1, AP5M1, APC, APOBR, APPL1, AQR, ARFGEF1, ARFGEF2, ARFGEF3, ARHGAP18, ARHGAP28, ARHGAP29, ARHGAP5, ARID2, ARID4B, ARL1, ARL13B, ARL5A, ARL5B, ARL6IP5, ARMC2, ARRDC3, ASAH1, ASB16, ASCC3, ASH1L, ASPH, ASPM, ASXL2, ATF6, ATG16L1, ATL2, ATM, ATP11B, ATP11C, ATP2B1, ATP8A1, ATRX, ATXN7, AURKA, AURKC, AVL9, B3GNT5, BAIAP2L2, BAZ1A, BBX, BCAP29, BCAT1, BDP1, BET1, BIRC3, BLTP2, BMS1, BOD1L1, BPTF, BRAF, BRCA2, BRD10, BRIP1, BTAF1, BUB1B, C1orf162, C1orf74, C21orf91, C22orf23, C2CD3, C2orf42, C5orf24, C6orf52, C9orf85, CAB39, CALML4, CALU, CAPN7, CASP6, CASP8AP2, CAST, CBL, CBX5, CC2D2A, CCDC14, CCDC146, CCDC149, CCDC66, CCDC82, CCDC88A, CCNB1, CCNC, CCNG1, CCNK, CCNL1, CCNT2, CCSAP, CD164, CD2AP, CD46, CD47, CDC14A, CDC14C, CDC50A, CDCA2, CDK13, CDK14, CDK17, CDK5RAP1, CDK5RAP2, CDK8, CDKN3, CENPF, CEP120, CEP152, CEP250, CEP295, CEP350, CEP44, CEP55, CEP57, CEP70, CEP76, CEP83, CEP85L, CEP95, CEP97, CEPT1, CERS6, CFAP97, CFDP1, CHCHD10, CHD9, CHM, CHMP2B, CHURC1, CIMAP3, CLCN3, CLCN6, CLDN12, CLK1, CLTC, CLTRN, CMKLR2, CMTR2, CMYA5, CNEP1R1, CNOT1, CNOT2, CNOT6, CNST, COG3, CPAP, CPEB4, CPED1, CPLANE1, CPSF3, CRBN, CRYBG3, CSNK1A1, CSPP1, CSTF3, CUL3, CUL5, CWC22, CWC27, CYP1B1, DBI, DBT, DCAF10, DCAF7, DCP1A, DCP2, DCPH1, DCUN1D1, DCUN1D4, DDHD1, DDHD2, DDX3Y, DDX52, DENND4C, DEPDC1, DGKH, DHX36, DHX57, DIAPH2, DIAPH3, DICER1, DIS3, DLG1, DMTF1, DMXL1, DNAJB14, DNAJC10, DNAJC13, DNAJC6, DOK3, DOK5, DPY19L1, DTL, DYNC1LI2, DYNLL2, DYNLT3, E2F3, E2F7, ECD, EDA2R, EDEM3, EEA1, EHBP1, EIF3A, EIF3E, EIF4G3, ELF2, ELMOD2, ELOVL4, ELOVL5, EOGT, EPB41L2, EPB41L4B, EPS8, ERLIN2, ERO1A, ESRP2, ESYT2, ETFDH, ETNK1, EXD2, EXOC1, EXOC5, EXPH5, EZH1, FADS1, FAM107B, FAM114A2, FAM120A, FAM133B, FAM135A, FAM161A, FAM169A, FAM199X, FAM221A, FAM228B, FAR2, FARP2, FASTKD1, FBXL17, FBXL4, FBXO11, FBXO28, FBXO30, FBXW7, FCHO2, FDPS, FERMT1, FERMT2, FETUB, FHIP1A, FKBP1A, FMR1, FNBP4, FNIP2, FOXJ2, FOXN2, FRS2, FRYL, FXR1, FYRD1, FYTTD1, FZD6, G2E3, G3BP2, GALNT7, GAS2L3, GBP3, GCNA, GEN1, GIGYF2, GLS, GMCL1, GMDS, GNAQ, GNE, GOLGA4, GOLIM4, GOLPH3L, GON4L, GOT1, GPAM, GPATCH2, GPATCH2L, GPATCH8, GPBP1L1, GPC4, GPR180, GPR34, GPR55, GPX8, GRIA4, GRID2, GRPR, GTF2I, GTF3C3, GXYLT1, H3-3A, HAPSTR1, HBE1, HBS1L, HDIP1, HDX, HECTD1, HECTD2, HELQ, HEXB, HIBCH, HIPK1, HKDC1, HNRNPLL, HOOK3, HPS5, HRNR, HS2ST1, HSD17B12, HSPA4, HUWE1, HYCC2, IARS1, ICE1, IDS, IFI16, IFNAR1, IKBIP, IKZF4, IKZF5, IL6ST, IMPG1, INTS2, INTS6L, INTS8, IPO8, IQCB1, IQGAP1, IQGAP2, IREB2, ITGAV, JRKL, KANK1, KAT6A, KCNE1, KCTD3, KDM1A, KDM3A, KDM6A, KIAA1217, KIDINS220, KIF11, KIF14, KIF18A, KIF1B, KIF20A, KIF20B, KIF21A, KIF2A, KIF3A, KIF4B, KLF12, KLF3, KLHL2, KLHL20, KLHL28, KLHL5, KLHL8, KLHL9, KNSTRN, KPNA5, KRABD5, KRAS, KRIT1, KTN1, KYNU, LAMP2, LARP4, LARS1, LATS1, LCA5, LDLRAD3, LEPROTL1, LGALS8, LHCGR, LHFPL4, LIG4, LIMS1, LIN54, LMAN1, LNPEP, LONRF3, LPGAT1, LRCH1, LRCH2, LRIG2, LRRC40, LRRC46, LRRC8B, LRRCC1, LRRN3, LTN1, LUC7L3, MACO1, MAN2A1, MANEA, MAP3K4, MAP3K5, MAP4K3, MAP9, MAPK1, MARCHF1, MARCHF6, MARCHF7, MBOAT1, MBP, MBTD1, MDN1, ME1, MECOM, MED13, MED14, MEX3A, MFAP3, MFAP4, MFN1, MFSD6, MIA3, MICAL2, MIGA1, MIS18BP1, MKLN1, MMS22L, MOB1B, MORC3, MORF4L2, MOSMO, MOSPD2, MPDZ, MPHOSPH8, MRE11, MREG, MRPS33, MRPS6, MRTFB, MSANTD4, MTBP, MTERF1, MTERF3, MTF1, MTF2, MTM1, MTMR12, MTUS1, MYL12B, MYSM1, N4BP2, N4BP2L2, NAA35, NAE1, NAPB, NAPG, NARS1, NBPF14, NBPF15, NCAM2, NCK1, NCKAP1, NCOA2, NCOA4, NCOA6, NCOR1, NCR3LG1, NDC80, NDUFAF7, NEIL3, NEK1, NEK7, NEMF, NEMP1, NETO2, NEU3, NF1, NFATC3, NFE2L2, NFE2L3, NFU1, NFXL1, NGLY1, NHLRC3, NIPA1, NIPBL, NKTR, NLRP2, NMD3, NOVA1, NPIPB4, NUDT12, NUDT21, NUDT3, NUFIP2, NUP133, NUP98, OCIAD1, ODR4, OGA, OLA1, OMA1, OMG, OPA1, ORC2, ORC3, OSBPL3, OSBPL8, OTUD3, OVCH1, OXR1, OXTR, PACC1, PACRGL, PAK3, PALS1, PAPOLG, PARP11, PATJ, PCDHB13, PCM1, PDCD10, PDCD6IP, PDIA3, PDP2, PDS5B, PEX19, PGAM1, PGR, PHC3, PHF3, PHF6, PHIP, PHLPP2, PHTF2, PHYHD1, PIBF1, PICALM, PIGK, PIGM, PIGN, PIK3C2A, PIK3CA, PIK3R1, PIKFYVE, PJA2, PKIA, PKN2, PLAGL1, PLCB1, PLCD4, PLCZ1, PLOD2, PLPPR5, PLRG1, PLS1, POFUT4, POLK, POLR2B, POLR3G, POT1, PPIG, PPM1B, PPM1E, PPP1CB, PPP1R12A, PPP1R12B, PPP6R3, PRC1, PRCD, PRDM2, PREPL, PREX2, PRKAA1, PRKAA2, PRKACB, PRKDC, PRNP, PROSER1, PRP4K, PRPF39, PRPF40A, PRR15L, PRRC1, PRRC2C, PRSS35, PSIP1, PSME4, PTAR1, PTBP2, PTBP3, PTCD2, PTGFR, PTPRK, R3HDM1, RAB12, RAB39A, RAB3GAP1, RAB3IP, RAB7A, RAB8B, RABL3, RAD17, RAD50, RAD51AP2, RALA, RALGAPB, RALGPS2, RAP1A, RASA2, RAVER2, RB1, RBM12B, RBM41, RBM43, RC3H1, RCBTB1, RCOR3, REEP3, REEP5, REL, RELCH, RESF1, REV1, REV3L, RGS17, RGS5, RHOT1, RIBC1, RIC1, RIC8B, RIOK3, RLF, RLIM, RNF103, RNF11, RNF141, RNF169, RNF20, RNGTT, RNMT, ROCK1, RORA, RPAP2, RPGRIP1L, RPRD1A, RPS15A, RPS4X, RPS6KA3, RSL24D1, RUNX1, RYK, SACM1L, SARNP, SASS6, SBNO1, SCAF11, SCAF8, SCG2, SCG5, SCML1, SCML2, SCN2A, SCN9A, SCRN1, SCRN3, SCYL2, SCYL3, SEC22A, SEC24B, SEC62, SELENOF, SENP6, SEPTIN10, SERP2, SERPINC1, SESN1, SETD2, SETDB1, SF3B1, SFR1, SGMS2, SGO2, SGPP1, SGTB, SH3D19, SH3GLB1, SHPRH, SIGLEC16, SIKE1, SIX4, SKIC3, SLC16A10, SLC22A4, SLC25A43, SLC25A46, SLC30A5, SLC30A7, SLC30A9, SLC33A1, SLC35D1, SLC35F5, SLC38A1, SLC39A14, SLF1, SLFN11, SLFN13, SLPI, SLTM, SMAD5, SMARCA5, SMC1A, SMC4, SMC5, SMCHD1, SMIM8, SMS, SNX10, SNX13, SNX16, SNX6, SOCS4, SOHLH2, SON, SOS1, SP8, SPA17, SPAG9, SPART, SPG11, SPNS3, SPP1, SPRING1, SPTY2D1, SREK1IP1, SRGAP2C, SRP54, SRPK1, SRRM1, SRSF11, SRSF12, STAG2, STC2, STIM2, STK26, STK31, STK39, STON1-GTF2A1L, STRADB, STRBP, STRN, STRN3, STX3, STX7, STXBP3, SUCO, SUN3, SWAP70, SYBU, SYNJ1, SYNJ2BP, SYNM, TADA2A, TAF1, TAF2, TAF8, TANK, TAOK1, TARS1, TASOR2, TBC1D15, TBC1D23, TBC1D30, TBC1D31, TBL1XR1, TENT2, TENT4B, TET2, THADA, THAP9, THEM4, TIA1, TIGD6, TIPARP, TLCD4-RWDD3, TLR4, TM9SF3, TMED10, TMEM106B, TMEM161B, TMEM167A, TMEM237, TMEM248, TMEM263, TMEM41B, TMEM45A, TMEM65, TMOD3, TMSB4X, TMTC3, TNKS2, TNPO1, TNRC6C, TOP1, TOP2B, TOPORS, TPD52, TPP2, TRAK2, TRAM1, TRAPPC10, TRAPPC11, TRAPPC2, TRAPPC8, TRIM33, TRIM36, TRIM5, TRIM52, TRIM59, TRIP11, TRIP12, TRPC1, TRPM7, TRPV3, TRUB1, TSLIG3A, TSPAN12, TSSK4, TTC14, TTC21B, TTC33, TTC9B, TTI2, TTLL5, TUBE1, TUG1, TUT4, TUT7, TVP23B, TXNDC15, TXNDC16, U2SURP, UACA, UBA6, UBE2E1, UBLCP1, UBXN2A, UCHL5, UEVLD, UFL1, UGP2, ULBP3, UMAD1, UPF2, USP15, USP32, USP34, USP46, USP47, USP53, USP6NL, USP8, USPL1, UTRN, VAMP3, VCPIP1, VEZT, VIRMA, VMP1, VPS33B, VPS4B, VPS50, VPS54, WAPL, WASF1, WASHC5, WASL, WBP11, WDFY3, WDR38, WDR44, WIPF2, WNK3, XBP1, XIAP, XRCC2, XRCC4, YAF2, YAP1, YES1, YIPF6, YME1L1, YTHDF3, YY2, ZBED3, ZBTB11, ZBTB21, ZBTB25, ZBTB33, ZBTB34, ZBTB37, ZBTB41, ZC3H12C, ZC3H13, ZCCHC7, ZCWPW2, ZDHHC17, ZDHHC2, ZDHHC20, ZDHHC21, ZEB1, ZFAND6, ZFAT, ZFC3H1, ZFYVE16, ZGRF1, ZIC5, ZKSCAN8, ZMYM1, ZMYND12, ZNF107, ZNF138, ZNF148, ZNF182, ZNF189, ZNF195, ZNF2, ZNF208, ZNF223, ZNF224, ZNF225, ZNF226, ZNF234, ZNF236, ZNF24, ZNF253, ZNF254, ZNF280C, ZNF280D, ZNF292, ZNF33A, ZNF343, ZNF397, ZNF404, ZNF41, ZNF417, ZNF431, ZNF432, ZNF440, ZNF449, ZNF451, ZNF470, ZNF518B, ZNF519, ZNF525, ZNF528, ZNF544, ZNF585A, ZNF605, ZNF616, ZNF638, ZNF644, ZNF654, ZNF678, ZNF680, ZNF681, ZNF701, ZNF713, ZNF714, ZNF721, ZNF761, ZNF773, ZNF789, ZNF791, ZNF804A, ZNF805, ZNF814, ZNF816, ZNF823, ZNF829, ZNF836, ZNF84, ZNF841, ZNF846, ZRANB1, ZRANB2, ZRSR2, ZSCAN16, ZSCAN20, ZSCAN21, ZWILCH, ZYG11B

Column: 41598_2020_65638_MOESM4_ESM.xlsx-1_U251_modules-Cluster6
Caption: Supplementary Table S4
Genes (467): AAGAB, AASDHPPT, ABCB10, ABCC4, ABRAXAS2, AGPAT5, AJUBA, ALG9, AMOT, AMZ2, ANKLE2, ANKRD13C, ANXA2, ANXA3, AOPEP, APTX, ARF3, ARIH2, ARL14EP, ARL3, ARMC8, ARPC3, ASPRV1, ASXL1, ATAD2B, ATE1, ATMIN, ATOH7, ATP5MF, ATP6V0A2, ATXN7L3B, AUNIP, B3GALNT2, B4GALT4, BAZ1B, BBS12, BCDIN3D, BCLAF1P2, BICC1, BLOC1S5, BNC2, BUD31, C3orf62, C6orf141, C6orf62, CABCOCO1, CACNG1, CCDC117, CCDC138, CCDC142, CCNJL, CDCA7, CDK6, CDKN2AIP, CDYL, CELF1, CELF2, CENPL, CEP290, CEP63, CEP85, CHIC2, CHMP4A, CHSY1, CILK1, CILP2, CIPC, CKLF, CLK2, CLNS1A, CNKSR3, CNN3, COA1, COPS5, CPA6, CPSF2, CREBBP, CRY1, CSTF2T, CUL1, CUL4A, DACH1, DBF4, DCBLD2, DCTN5, DDT, DDX17, DDX39B, DEMA1, DHFR, DHX15, DMAC2L, DNAAF4, DNAJA1, DNAJA2, DNAJB1, DNAJB4, DNAJC1, DNAJC21, DNAJC24, DNAJC8, DNMBP, DOCK5, DONSON, DR1, DRC1, DTNBP1, DUSP19, DYNLT1, EDA, EDNRA, EGLN3, EIF4ENIF1, ELMO2, ELOVL2, ENSA, ENY2, EPB41L3, EPM2AIP1, ETAA1, EXO5, EYA1, EYA4, FASTKD3, FAT3, FAXC, FBXO5, FGF2, FKBP5, FOXM1, FOXN3, FTCDNL1, GART, GATAD1, GBA2, GGT5, GJC1, GLE1, GLT8D1, GLYATL1, GMPS, GNGT1, GORAB, HARBI1, HASPIN, HDAC9, HDGF, HDHD2, HIF1AN, HIVEP1, HMGN3, HNRNPA2B1, HNRNPC, HNRNPH1, HNRNPH3, HNRNPM, HOXB2, HS3ST3B1, HSBP1, HSPA8, HTATSF1, HYLS1, ICA1L, IFNG, IFT25, ILRUN, INTS12, IQCC, ITCH, ITFG2, IWS1, KANK3, KAT14, KCNB1, KCNIP4, KCNMB1, KCTD6, KHDC4, KHDRBS3, KIFAP3, KIN, KLHDC10, KLHL23, LCN12, LETM2, LINS1, LMNB1, LNX2, LRRC37A3, LRRC8D, LRRFIP2, LYPD6, MACROH2A1, MAGEF1, MALT1, MAP2K1, MAP3K13, MARK1, MARK3, MBIP, MCM10, MED7, MID1, MINPP1, MIOS, MORC2, MOXD1, MPC2, MRPL16, MRPL33, MRPS25, MRPS27, MSL1, MSTN, MT1H, MTCL3, MTERF4, MTHFD1L, MTNAP1, MTRR, NAA16, NAB1, NAP1L1, NAT10, NBPF1, NBPF12, NCBP1, NDP, NEK6, NFIB, NFKB1, NFX1, NKAIN3, NOLC1, NPIPA1, NR2C2, NR2E1, NR3C1, NSA2, NTAN1, NTF3, NUP37, NUP42, NUTM2D, NVL, NXF1, NXPH2, OGFRL1, OLFML1, OTUD7B, PAFAH1B1, PAFAH1B2, PALB2, PANK1, PARP16, PAWR, PCDHB8, PCDHGB4, PCGF1, PDCD11, PDPK1, PHAF1, PHF23, PHOSPHO2, PIGC, PIGL, PLA2G12A, PM20D2, POGZ, POLA1, POLD3, POLR2D, PON2, POPDC1, POU6F1, PPIL4, PPP1R11, PPP4R3A, PPP6C, PPWD1, PRDM10, PRELID3B, PRKAG1, PRPF3, PRPF38A, PRR14L, PRSS12, PSME3IP1, PTCD3, PTN, PTPN21, PTRH1, PUM2, PYGO1, QKI, RAB14, RAB18, RAB4A, RAB6C, RAB6D, RAC1, RAD18, RAF1, RAMACL, RBM20, RBM26, RBM4B, RBM7, RBMX2, RBP3, RFC3, RFC4, RIPOR2, RNASEH2B, RNF138, RNF34, ROCK2, RPL6, RPRD1B, RPS18, RPS24, RPS25, RSPRY1, RTRAF, RXRB, SACS, SATB2, SCCPDH, SCHIP1, SEC11A, SEC22C, SEMA3A, SEMA3C, SENP1, SETD4, SF3A3, SFMBT1, SHLD2, SIAH2, SIDT1, SIM1, SKIDA1, SKP2, SLC16A1, SLC25A13, SLC25A17, SLC35B4, SLC4A1AP, SMC6, SMN2, SNX2, SNX27, SNX4, SOAT2, SOCS5, SOX7, SPARCL1, SPATA31H1, SPATA45, SPDL1, SPEN, STAM, STK24, SUPT16H, TAB2, TAF12, TAF1A, TAF7, TARDBP, TBC1D12, TBP, TENM3, TENT4A, TERF1, TERF2, TGIF2, THRAP3, TIAL1, TLK2, TMEM186, TMEM47, TMEM69, TNFRSF19, TNRC6A, TRIM27, TRIM32, TRMT11, TTC9C, TTLL11, TTPA, TUBGCP4, UBA2, UBFD1, UBTD2, UFC1, UIMC1, UPF3A, URI1, USP42, UTP6, VAPB, VIP, VKORC1L1, WAC, WDFY2, WDR82, WDR89, WRNIP1, XKR7, XPA, XPO5, YTHDF2, YWHAQ, ZBED11, ZBED5, ZBTB18, ZBTB35, ZC3H10, ZC3H14, ZC3H8, ZCCHC2, ZCCHC8, ZEB2, ZFHX4, ZFP62, ZHX1, ZIK1, ZKSCAN4, ZMAT2, ZNF140, ZNF143, ZNF22, ZNF227, ZNF232, ZNF239, ZNF254, ZNF268, ZNF286A, ZNF3, ZNF32, ZNF322, ZNF331, ZNF346, ZNF347, ZNF354B, ZNF461, ZNF473, ZNF474, ZNF512, ZNF530, ZNF549, ZNF552, ZNF555, ZNF558, ZNF561, ZNF589, ZNF649, ZNF655, ZNF664, ZNF671, ZNF70, ZNF706, ZNF726, ZNF75A, ZSCAN26, ZSCAN29, ZSCAN31

Column: 41598_2020_65638_MOESM4_ESM.xlsx-1_U251_modules-Cluster7
Caption: Supplementary Table S4
Genes (590): ABCC10, ABL1, ACKR3, ACOT2, ACTN1, ACVR1B, ADCK5, ADGRG1, AGAP3, AGPAT2, AKR1B1, AKR7L, AKT1, ALDH16A1, ALDH3B1, ALKBH7, ANAPC11, ANAPC2, ANKRD36B, ANTKMT, AP2A1, AP2S1, AP5Z1, ARFRP1, ARHGAP45, ARL2, ARL8A, ASPSCR1, ATG4B, ATOX1, ATP5F1D, ATP6V0C, ATP6V0E2, ATP6V1F, ATPAF2, ATRAID, B2M, B3GAT3, BABAM1, BAD, BAHD1, BANK1, BCAR1, BCAR3, BCKDK, BCL7C, BCL9L, BICRA, BIRC5, BORCS6, BRAT1, BRD4, BRME1, BSG, C10orf67, C10orf90, C11orf24, C12orf57, C1orf159, C1orf56, C2CD4D, C8orf76, CACNA1E, CACTIN, CAPN10, CAPN15, CARM1, CBX2, CBX6, CCDC124, CCND3, CCNO, CD151, CD33, CDAN1, CDC123, CDC37, CDIPT, CDK10, CDK9, CDT1, CEND1, CENPT, CFAP119, CFAP73, CHCHD2, CHCHD5, CHERP, CHFR, CHLSN, CHMP1B, CHST12, CHTF18, CIAO2B, CIAO3, CISD3, CLUH, COL18A1, COL6A2, COLEC12, COMTD1, COPE, COQ8B, COX6A1, COX8A, CPTP, CRACR2B, CREB3, CRYBB2, CSK, CSNK1E, CST3, CTBP1, CTDP1, CTTN, CTU2, CYB5A, CYB5R5, CYBC1, DAPK3, DCAF15, DDA1, DDX49, DEXI, DGCR6L, DMAC1, DMWD, DNPEP, DPH1, DPM3, DPP3, DPP7, DRG2, DVL1, E4F1, ECE2, ECI1, EDEM2, EDF1, EEF1AKMT3, EEF1D, EFCAB6, EIF3G, EIPR1, ELFN2, ELK1, ELOB, ELP4, EMC10, EMC9, ENTPD6, EOLA1, EPN1, EVA1B, EXD3, FAAP100, FAAP20, FAM110A, FAM174C, FAM3A, FAM89B, FASTK, FAU, FBRS, FBRSL1, FBXL14, FBXL15, FBXW5, FGD1, FHOD1, FKBP2, FKRP, FLAD1, FLII, FRMPD1, FXYD5, FZD2, FZR1, GALE, GAS2L1, GAS6, GATAD2A, GET4, GGA1, GIT1, GNA11, GNB1L, GNB2, GORASP1, GPAA1, GPANK1, GPC1, GPC2, GPKOW, GPR137, GPS1, GPX1, GTF2F1, GUK1, H1-10, HDDC3, HES4, HGS, HIKESHI, HMOX2, HOXC11, HS6ST1, HSF1, HSPB1, HTRA2, HYAL1, IDH3G, IGHMBP2, IKBKG, IMPDH1, IMPG2, INO80E, INSYN2A, INTS11, INTS5, IRF2BP1, ISOC2, ITGA3, ITGB2, ITPKA, ITPKC, JMJD6, JMJD8, JOSD2, KATNB1, KLC1, KLHL17, KLHL26, KLHL34, KPTN, KRT5, KRTCAP2, LAGE3, LAMTOR4, LCMT1, LIG1, LIN7B, LMAN2, LMF2, LMNA, LRCH4, LRFN1, LRFN4, LRPAP1, LRRC8A, LRWD1, LUZP2, LYPLA2, MAD2L2, MAEA, MAFA, MAFK, MAP2K2, MAP2K3, MAP2K7, MAP3K6, MAP7D1, MARCKSL1, MBLAC1, MDH2, MED16, MEGF6, METRN, MFSD12, MGAT5B, MGRN1, MICOS13, MID1IP1, MIIP, MLLT1, MON1A, MPV17, MRI1, MRPL10, MRPL28, MRPL41, MRPL43, MRPL53, MRPS18A, MRPS24, MRTFA, MT-CYB, MT2A, MTA1, MTCH1, MTG2, MVB12B, MYBPC2, MZF1, MZT2A, MZT2B, NAA38, NAA60, NACC1, NAGA, NAGPA, NAPA, NCLN, NDOR1, NDUFA11, NDUFB11, NDUFB2, NDUFB7, NDUFS7, NDUFS8, NDUFV1, NDUFV2, NECAB3, NELFA, NEU1, NFIC, NFKBIE, NHERF2, NICOL1, NKX2-2, NLRC3, NOA1, NOC4L, NOSIP, NPRL3, NR1D1, NR1H2, NRGN, NUBP2, NUDT1, NUDT22, NUDT8, NUMBL, OAZ1, OGFR, ORAI1, OTUB1, OXLD1, PAFAH1B3, PAK4, PALM2AKAP2, PANX2, PCDHB5, PCNX3, PCSK1N, PCSK7, PCYT2, PDF, PDLIM7, PDXP, PELP1, PEMT, PERM1, PEX10, PEX16, PFKP, PHC2, PHF21B, PHPT1, PIAS4, PIGT, PITX1, PKIG, PKMYT1, PKP3, PLAUR, PLOD3, PLXND1, PMM1, PNKD, PODXL2, POLR2E, POLR2J, POLR2L, POLRMT, POMGNT1, POU2F3, PPIB, PPM1F, PPP1R16A, PPP1R18, PPP1R35, PPP1R9B, PPP2R1A, PPP4C, PRMT2IP, PRMT7, PRPF31, PRPF6, PRR12, PRR14, PRR3, PRR7, PRRC2A, PRRT4, PRSS53, PTCD1, QDPR, RAB11B, RAB11FIP3, RAB24, RAB3IL1, RAB40C, RAB5C, RABEP2, RABGGTA, RAI1, RALY, RAMP1, RAVER1, RBFOX2, RBM38, RBM42, RELT, REPIN1, REXO1, RFNG, RGS12, RHOT2, RIMBP2, RIN3, RIPOR1, RNASEK, RNF4, RNF5, RNFT2, RNH1, ROMO1, RPL10A, RPL13, RPL13A, RPL19, RPL28, RPL29, RPLP1, RPS6KB2, RPTOR, RPUSD3, RUSC2, RXRA, SAMD4B, SAMM50, SBNO2, SBSN, SCAF1, SCAMP4, SCAND1, SCARF2, SCRIB, SCYL1, SDF2, SDF4, SEC61A1, SEC61B, SELENOH, SF3A2, SGTA, SH3BGRL3, SH3GL1, SHISA5, SIRT6, SIVA1, SLC10A3, SLC25A10, SLC25A22, SLC25A39, SLC2A4RG, SLC35E4, SLC37A4, SLC38A12, SLC4A2, SLC66A1, SLC6A8, SLC75A1, SLX9, SMCO4, SMPD4, SNAPC2, SNRNP70, SNX17, SNX21, SNX8, SOCS1, SORD, SOX18, SP6, SPHK2, SPSB3, SRRT, SSBP4, SSR4, ST6GALNAC4, STK11, STMN3, STOML1, STX4, SUSD2, SYDE1, SYNDIG1, TBC1D17, TECPR1, TEKT3, TEKTIP1, TELO2, TENT5B, TESK1, TGFB1I1, THAP3, THEM6, THOC3, THOC6, THOP1, TICAM1, TIMM29, TK1, TMED3, TMEM101, TMEM132A, TMEM143, TMSB4Y, TMUB1, TNIP2, TOM1, TOR2A, TOR4A, TP53I13, TP73, TPM2, TRABD, TRAPPC12, TRIM8, TRIP6, TRMT2A, TSEN54, TSPAN17, TSPAN4, TSR3, TTC38, TTYH3, TUBA4B, TUBB1, TUBB3, TUBGCP2, TXNDC5, TYK2, UBALD1, UBL7, UCKL1, UHRF1, UPF1, UPK3B, USE1, USP21, VARS2, VASP, VPS51, WASHC1, WDR13, WDR18, WDR24, WDR81, WDR83, WDR83OS, XAB2, YIF1A, ZBTB17, ZBTB7A, ZC3H12A, ZDHHC12, ZDHHC24, ZFP36, ZFP64, ZFPL1, ZFPM1, ZFYVE27, ZGPAT, ZNF213, ZNF276, ZNF282, ZNF418, ZNF428, ZNF503, ZNF524, ZNF598, ZNF622, ZNF653, ZNF707, ZNF777, ZNHIT2, ZNRD2

Column: 41598_2020_65638_MOESM4_ESM.xlsx-1_U251_modules-Cluster8
Caption: Supplementary Table S4
Genes (421): ACADVL, ACP6, ACTR1A, ACTR3B, ADAM21, ADAMTSL3, ADCK2, ADM5, AGBL4, AGBL5, AIDA, AJAP1, AKIRIN2, ALG10, AMBP, ANK1, AP2M1, APH1A, APOE, ARID5B, ARL4C, ARL6IP4, ARMC9, ASB1, ASF1B, ATP5F1E, ATP5IF1, ATP6V1H, B3GNT4, B9D1, BACC1, BACE1, BBS1, BCAP31, BEGAIN, BIN3, BOK, BOLA1, BPNT1, BRD3OS, BRSK2, BSCL2, C11orf71, C15orf40, C18orf32, C19orf12, C1orf54, C2orf68, CABP7, CACNG4, CADM1, CAMTA1, CAPNS1, CARHSP1, CASD1, CBLB, CBLN3, CCAR2, CCDC157, CCDC51, CCDC71, CCR10, CD2BP2, CDK2AP1, CDK5, CENATAC, CERS5, CFAP276, CHADL, CHAF1B, CHRNA10, CHST1, CHST14, CHST3, CHTF8, CLBA1, CNIH2, CNN1, COMMD5, COMMD6, COPS7B, COQ4, COX6B1, CPA5, CPNE2, CSTPP1, CTDSP1, CTDSPL, CTNNBL1, CUEDC1, CUTA, CXCL12, CXCL14, CXXC5, DALRD3, DBNDD1, DBNL, DCAKD, DCPS, DCTN2, DCXR, DEDD2, DESI1, DFFB, DGUOK, DHRS4L2, DNAJB2, DNAJC30, DNTTIP1, DPF1, DRD2, DSN1, DTX3, DUS2, DUSP22, DVL2, DYNLRB1, E2F1, EAPP, EDN2, EFHD1, EFNA1, ELMOD3, EML1, ENC1, ERI3, ERVK3-1, EXOC7, EXTL1, FAM156A, FAM241B, FANCL, FBXO32, FMO1, FTO, FUT3, FXR2, GABARAPL2, GABRG3, GALNT17, GDE1, GINS4, GLI3, GLIPR2, GLTP, GMFG, GNAS, GNAZ, GNB3, GNG10, GTF2H4, GTPBP1, H2AC6, H2BC15, H2BC21, HADH, HARS1, HHIPL2, HIRA, HIVEP3, HLA-A, HLA-B, HLA-C, HOXA7, HOXD8, HSCB, IFNGR2, IFT22, IFT43, IFT57, IGFBP6, IGFBP7, IGSF1, IMPDH2, INPP5K, IPO13, IQCK, ISY1, IZUMO4, JUN, KCNMB4, KCTD10, KCTD17, KCTD2, KRT13, KRT15, KRT19, KRT6A, LAMTOR5, LCAT, LCTL, LEF1, LENG1, LHFPL6, LIAT1, LRFN3, LRRC41, LSM14B, LSM4, LZTS1, MARVELD1, MATCAP1, MCC, MCIDAS, MCM2, MCM4, MCM5, MCM6, MCM7, MDP1, MEA1, MECR, METTL23, MFSD11, MLF2, MLH1, MOCS3, MORC4, MRPL36, MRPS31, MSANTD3-TMEFF1, MSRA, MTG1, MTMR1, MUTYH, MXRA7, MYL6, MYLK, NAA40, NAP1L4, NAT14, NAXD, NDUFA10, NDUFA7, NDUFV3, NEDD8, NEFH, NEK11, NEK8, NKAIN3, NKIRAS2, NONO, NPRL2, NQO2, NRBP1, NT5C1B, NTN4, NUP93, NUTM2A, OPN1SW, ORMDL3, OSCP1, PADI2, PANK4, PAQR4, PAX7, PBX1, PCDHB15, PCID2, PCP4L1, PCSK5, PDCD6, PDHB, PEBP1, PEX11B, PFN2, PGAP2, PHLPP1, PIGV, PITPNA, PMEPA1, PMP22, POC1B-GALNT4, POLB, POLL, POLR2G, POLR2J3, POU3F4, PPP1CA, PPP1R3E, PPP2R2D, PRCC, PRDX6, PREB, PREP, PRICKLE2, PRMT2, PSD4, PSPN, PTOV1, PTPN1, PXMP2, PYURF, RAB11FIP5, RAB15, RANBP3, RASL10B, RBFOX3, RCAN1, RGS6, RGS9BP, RHOF, RMND5B, RNF215, ROM1, ROPN1, RPA1, RPL8, RPN2, RPS11, RPS20, RRAGA, RTL6, RTL8A, S100A1, SCMH1, SEC14L2, SELENOW, SERPINA3, SERPINF1, SFRP1, SFRP4, SH3BP4, SH3GL2, SIPA1L2, SLC20A2, SLC22A17, SLC25A20, SLC25A26, SLC39A1, SLC5A11, SLCO2B1, SMIM26, SMIM5, SMUG1, SNAI2, SNAP29, SNRPD2, SOCS7, SOX12, SOX2, SPECC1L, SPPL3, SPSB2, SRRM5, SRSF9, SSBP2, ST3GAL4, STK25, STOML2, STRADA, SUOX, TAB1, TAF10, TBC1D10B, TBC1D20, TBCA, TCF19, TCTA, TEAD2, TEAD4, TFE3, TGFB3, THAP10, TMEM140, TMEM225B, TMEM234, TMEM80, TMPRSS15, TMPRSS5, TNFRSF1A, TNFSF18, TOM1L2, TOMM7, TOX, TPI1, TRIM65, TSG101, TSHZ1, TSPYL4, TTC12, TTC8, TUSC2, TZMP1, UBE2H, UNC119B, UNC5C, UNKL, UQCC1, UROS, USF1, USP4, VAV2, VPS52, VRK2, VSIG10L, VSNL1, WASHC3, WDR86, WWOX, XKR6, XTBD1, YIPF1, ZBTB42, ZBTB7C, ZC2HC1C, ZDHHC16, ZFP41, ZIC1, ZNF311, ZNF34, ZNF446, ZNF460, ZNF48, ZNF580, ZNF584, ZNF629, ZNF688, ZNF74, ZNF821, ZSWIM1

Column: 41598_2020_65638_MOESM4_ESM.xlsx-1_U251_modules-Cluster9
Caption: Supplementary Table S4
Genes (472): AAK1, ABHD13, ABHD17B, ABITRAM, ACER3, ADCYAP1R1, ADIPOR2, AFG2A, AHCTF1, AHNAK, ALMS1, AMMECR1L, ANKRD12, ANKRD49, AP3M2, ARAP2, ARL6IP1, ARPP19, ASF1A, ATAD1, ATG5, ATP13A3, ATP6V1C1, ATXN1L, B4GALT6, BAG4, BLM, BLZF1, BMP2K, BNIP2, BRMS1L, BTBD1, BUB1, C10orf88, C2CD5, C2orf69, CAAP1, CAMSAP2, CARNMT1, CASP8, CBLL1, CCAR1, CCDC112, CCDC13, CCDC15, CCDC181, CCDC30, CCDC50, CCNA2, CCNH, CCNT1, CCZ1, CDC27, CDC42, CDC42SE2, CDC5L, CDC7, CDC73, CEBPG, CEBPZ, CEBPZOS, CENPA, CENPE, CEP135, CEP43, CETN3, CGGBP1, CHD1, CHMP5, CIP2A, CKAP2, CKAP2L, CKAP5, CLASP2, CLDND1, CLN5, CLPX, CNOT11, CNOT8, COL5A3, COP1, COPG2, CPNE3, CREB1, CREBZF, CRHBP, CRNKL1, CRYZL1, CSNK1G3, CTDSPL2, CXCL11, DCAF1, DCK, DCLRE1A, DCLRE1C, DDAH1, DDI2, DEK, DENND6A, DHX29, DLD, DLGAP5, DNA2, DNAJC27, DNM1L, DPY19L4, DSTN, E2F5, ECT2, EDRF1, EGLN1, EIF2AK2, ELK4, ELL2, EML5, EPS15, ERBIN, ERCC4, ERCC6L, EREG, ERI2, ESF1, ETF1, FAM149B1, FAM76B, FANCB, FANCI, FAR1, FBXW2, FEM1B, FKTN, FOLR3, FOXJ3, FSD1L, FUT8, GABPA, GALK2, GLO1, GMFB, GNRH1, GOLT1B, GOPC, GPSM2, GRSF1, GTF2H3, GTPBP10, GUF1, GULP1, HACE1, HAUS3, HEATR1, HIGD1A, HK2, HOMER1, HSPA13, IARS2, ICE2, IDE, IPO11, IPO7, ITGB1, ITGB1BP2, IVNS1ABP, KBTBD2, KCND3, KCTD20, KCTD9, KDM4C, KIAA0586, KIF15, KIF4A, KIF5B, KIFC1, KMT5B, KPNA1, KRR1, LBR, LCOR, LCORL, LEMD3, LEO1, LEPR, LHFPL2, LIN9, LMBRD2, LPIN1, LPP, LRPPRC, LRRC58, LRRC8C, LRRIQ3, LSM11, LURAP1L, LYPLA1, LYST, LZTFL1, MAGI2, MAP3K1, MAP3K2, MAP4K5, MCU, MDFIC, MED1, MED21, METTL14, METTL6, MIMS1, MIPOL1, MITD1, MKI67, MLANA, MOB1A, MORF4L1, MPHOSPH9, MSH3, MST1R, MTDH, MTERF2, MTO1, MTPAP, MTPN, MTR, MTREX, MTRF1, NAA30, NACA, NAMPT, NCBP3, NDFIP1, NEDD1, NEK2, NFIL3, NHLRC2, NIN, NIPSNAP2, NKRF, NLRP11, NOX4, NSL1, NUDCD1, NUP205, NUP58, NUS1, OBI1, OSBPL11, OTULIN, OXCT1, PAK2, PAN3, PAPOLA, PAQR3, PARP2, PCF11, PCGF5, PCNX4, PDCL, PDS5A, PGBD4, PHF20L1, PHKA2, PI4K2B, PIGA, PIK3CB, PIK3R2, PKDREJ, PKNOX2, PLEKHA5, PMS1, PNN, POLQ, POLR3A, PPM1A, PPP1R9A, PPP4R2, PPP4R3B, PRDM5, PRKAR1A, PRKAR2B, PRKD3, PRPF18, PRPF38B, PTPN11, PTPN12, PTPRR, PURA, PUS7, PWWP2A, QSER1, RAB6A, RABEP1, RACGAP1, RAD21, RAP2C, RARS1, RASSF8, RBL1, RBM27, RBPJ, RC3H2, RDH11, RIF1, RIMOC1, RINT1, RIOK2, RMC1, RMND5A, RNF13, RNF214, RNF6, RNF8, RPAP3, RPE, RPL22, RPS6KB1, RUMY2, RUMY4, SC5D, SEL1L, SEPTIN7, SERPINB5, SETD7, SFTPC, SGMS1, SGO1, SHOC2, SLC19A2, SLC25A30, SLC25A40, SLC30A6, SLC38A2, SLC71A2, SLFN12, SLK, SMARCAD1, SMG1, SMG7, SMIM13, SNAPC3, SNTB2, SNW1, SPAG1, SPAG5, SPAST, SPIRE1, SPOPL, SREK1, SRFBP1, SRP9, SS18, SSB, SSX2IP, STARD4, STAT1, STEAP4, STIL, STK4, STOX2, STT3B, STXBP4, SUCLA2, SUZ12, TAPT1, TARS3, TATDN3, TBK1, TGDS, THAP6, TIFA, TIGAR, TIGD2, TLK1, TMED5, TMED7, TMEM123, TMEM165, TMEM168, TMEM183A, TMEM184C, TMEM245, TMEM60, TMX3, TOP2A, TOR1AIP1, TPGS2, TPX2, TRAPPC13, TRAPPC6B, TRIQK, TRIT1, TSLIG3B, TSNAX, TTK, TWF1, TXLNG, TYW5, UBA3, UBA5, UBE2D1, UBE2E3, UBE2J1, UBE2K, UBE2Q1, UBE2Q2, UBE2V2, UBE2W, UBR7, UGDH, USF3, USP24, USP25, USP45, UTP14C, VPS26A, VPS35, VTA1, WASHC4, WBP4, WDR35, WDR41, WDR53, WWC2, XPO1, XPOT, YWHAZ, ZBTB44, ZC3H7A, ZCCHC10, ZFAND4, ZFP28, ZFP30, ZFR, ZFY, ZKSCAN5, ZNF112, ZNF12, ZNF154, ZNF184, ZNF260, ZNF273, ZNF28, ZNF283, ZNF300, ZNF33B, ZNF350, ZNF37A, ZNF383, ZNF398, ZNF420, ZNF430, ZNF44, ZNF45, ZNF480, ZNF507, ZNF518A, ZNF529, ZNF567, ZNF570, ZNF600, ZNF607, ZNF613, ZNF620, ZNF621, ZNF627, ZNF708, ZNF738, ZNF770, ZNF799, ZNF800, ZNF844, ZNF850, ZNG1B, ZZZ3

Column: 41598_2020_65638_MOESM4_ESM.xlsx-1_U251_modules-Cluster10
Caption: Supplementary Table S4
Genes (336): ACO2, ACSBG1, ACY3, ADAMTS1, ADAMTS6, ADAMTSL1, AFP, AHI1, AKR1B10, AKR1C1, ALAS1, ALDH1A3, AMACR, AMER1, AMIGO2, AMN1, ANKRD29, ANO2, ANXA5, APOOL, ARL6, ARPC1A, ARPC5, ARSK, ATIC, ATP1B1, ATP2B2, ATP2C1, ATP5MK, ATP6V1B2, ATRIP, AZI2, B3GALT5, BACE2, BACH1, BCL2L2-PABPN1, BEND7, BEX1, BICD2, BPNT2, C12orf60, C18orf54, C1orf198, C8orf44-SGK3, C9orf72, CAB39L, CASP4, CCDC163, CCDC7, CD226, CD55, CD82, CDC20, CDK7, CENPP, CEP15, CHIC1, CLCN5, CLDN4, CNIH1, COL6A3, CREG2, CRYGC, CSGALNACT2, CXCL3, CXCL8, CYP2C8, DCDC2, DCUN1D3, DEUP1, DHFR2, DHRS2, DIRAS2, DLC1, DNAJC3, DNER, DPAGT1, E2F2, ECI2, EFCAB13, EGFR, EIF2S3, EIF3D, EMP1, ENTPD5, EPHX4, ESYT1, ETS1, EVI2A, EVI2B, EXO1, EXOC8, F2RL2, FABP4, FAM185A, FAM20B, FAM91A1, FANCD2OS, FCMR, FERRY3, FHIP2A, FLRT2, FMN2, FNDC3A, FNIP1, FOXA1, FOXD2, FOXO3, FOXRED2, FRMD6, FRMPD4, FST, FTL, FZD5, GALNT13, GALNT18, GCNT3, GDI2, GLMN, GNL3L, GNPAT, GNPTAB, GP1BA, GPCPD1, GPR85, GRIK2, GRM2, GSTO1, HELB, HIC2, HMGA1, HMOX1, HOXA9, HTR7, IGF2BP3, IL13RA2, IL18R1, IL1B, IL33, ING2, JAG1, JHY, KDM1B, KDSR, KIAA0319, KIAA0408, KIF2C, KITLG, KLHL11, KLHL15, KMO, KNL1, LACTB, LARP6, LCP1, LIAS, LRATD1, LRP12, LRRC28, LRRC4C, LRRN1, LSM12, LYPLAL1, LYRM1, MAGT1, MAP10, MAP7D3, MAPK8, MEF2C, METTL15, MFSD1, MICAL2, MMP1, MOSPD1, MRPL39, MRPS22, MRPS9, MT-ATP8, MT-ND1, MT-ND2, MT-ND3, NAV3, NBPF10, NCEH1, NDUFAF1, NECTIN3, NEK3, NIPAL3, NPTN, NRCAM, NRP1, NXT2, ORMDL2, OSGEPL1, OSTC, OTOGL, P3H2, PABPC1, PARD3B, PASK, PCDH9, PDE4D, PDGFA, PGM2, PHACTR2, PHACTR4, PHEX, PHF7, PIGH, PIMREG, PIP4K2C, PLAAT1, PLEKHB2, PLSCR1, POMK, POU2F1, PPP1R15B, PPP1R7, PRDX1, PRELID2, PRR11, PTPRF, PTX3, PYGB, QSOX2, QTGAL, RAB2B, RAB41, RASA1, RFLNB, RFWD3, RFX2, RGS2, RGS7, RHBDD1, RNF19B, RPGR, RPS27L, RPS6KA5, RPS6KA6, RTL3, RTN4IP1, RTP3, S100A11, S100A13, S100A2, SAAL1, SANBR, SBF2, SENP7, SERPINB7, SHISAL1, SLC10A7, SLC15A4, SLC16A7, SLC16A9, SLC20A1, SLC25A24, SLC2A13, SLC35A3, SLC35F2, SLC35G1, SLC38A6, SLC39A10, SLC7A11, SMCR8, SMIM30, SMURF1, SNX25, SOAT1, SP140, SPANXB1, SPC24, SPPL2A, SRD5A1, SRGAP2B, SSR1, SSR3, ST8SIA5, STAM2, STPG1, STRIP2, STT3A, SYAP1, TBL2, TENT5A, TFB1M, TGFBI, TGFBR1, TGM2, TLN2, TM4SF19, TMED1, TMEM17, TMEM238, TNFAIP3, TNFRSF10A, TPK1, TRAF6, TRAM1L1, TRERF1, TRIM29, TRIM6, TRIP4, TRMT10A, TTLL13, TUBA4A, USP31, USP40, UXS1, VMA22, VPS41, VRK1, WDPCP, WDR62, XK, ZBTB8A, ZC2HC1A, ZC3H12B, ZFP69B, ZFTA, ZNF235, ZNF267, ZNF407, ZNF484, ZNF562, ZNF573, ZNF587B, ZNF611, ZNF618, ZNF684, ZNF697, ZNF724, ZNF845, ZNF880, ZNG1A

Column: 41598_2020_65638_MOESM4_ESM.xlsx-1_U251_modules-Cluster11
Caption: Supplementary Table S4
Genes (133): ABCA10, ABHD18, ACIN1, AKAP10, AMOTL1, ARHGAP35, ASCC1, BBS10, BORA, BRD8, CCDC6, CCDC93, CCSER2, CDIN1, CDKN1B, CFAP68, CHD1L, CLEC4A, CLK4, COL12A1, COQ5, CSRNP2, CSTF1, DDX42, DISP1, DNAAF2, DNAJC16, DNAL1, DPY19L3, EMSY, ENAH, EYA3, FANCD2, FBXW11, FNBP1L, GTF2E1, HHIPL1, HNRNPA1L2, HOXA5, IGSF11, KBTBD7, KIAA0232, KIAA0753, KMT2A, KMT2E, KRCC1, KRT78, LARP4B, LONP2, LYSMD1, MAGEB17, MAPK14, MICAL3, MTRFR, NBPF11, NEDD8-MDP1, NPEPPS, NSD1, NTPCR, NUP160, ORC4, PEAK1, PHF20, PIAS1, PLA2G4E, PLEKHA8, PPP1R10, PUM1, R3HCC1L, RAB3GAP2, RAD52, RBM5, RNF111, RNF146, RNF19A, RSBN1, RSBN1L, SAFB2, SENP5, SETD5, SETX, SH2D3A, SLC24A1, SLC25A51, SLC7A6, SMN1, SNRNP200, SNX19, SPOP, STAT5B, TASOR, TCEANC2, TEAD1, TGS1, THAP2, TIAM2, TICRR, TIGD7, TMCC1, TMCO6, TMLHE, TRIM37, TSTD2, TTI1, TTLL4, TUBD1, TULP3, UBR2, USP37, USP49, VLDLR, WDCP, WDHD1, ZBED8, ZBED8L, ZCCHC14, ZCCHC9, ZFP14, ZNF181, ZNF230, ZNF248, ZNF419, ZNF445, ZNF471, ZNF510, ZNF532, ZNF594, ZNF599, ZNF615, ZNF674, ZNF700, ZNF772, ZNF83
